Paper: PMC11807975
Gene lists read by software from the paper's tables and supplementary files (Rummagene). Names were converted to human gene symbols, whatever the organism studied; row order is not kept.

Column: DataSheet1.pdf-1-Gene_name
Genes (6): SLC25A18, CLU, HSPB1, SLC25A13, MTCH1, SLC25A5
